Paper: PMC8224911
Source: Rummagene, which extracts columns of genes from supplementary tables. Genes are given as human symbols even where the study used another organism, and not in the table's order.

Column: pone.0253343.s008.xlsx-SW_PR_results-all_axns_brief
Caption: Inputs and outputs for southwest Puerto Rico coral reef resilience assessment.Spreadsheet includes raw indicator values, rescaled indicator values, stressor values, resilience ranks and quartiles, and more. These data were used to make Fig 4.(XLSX)  Click here for additional data file
Genes (7): BLOC1S3 CFB NDRG1 OCA2 RELN RNF112 TBXT
